Paper: PMC3400754
Gene lists read by software from the paper's tables and supplementary files (Rummagene). Names were converted to human gene symbols, whatever the organism studied; row order is not kept.

Column: 401_2012_982_MOESM2_ESM.xls-SupTable1-Unnamed_3
Caption: Supplementary material 2 (XLS 118 kb)
Genes (251): SGCG, EYA4, APTX, DMPK, FHL1, ACTN2, PRKAG2, POMT1, RAB7A, MYH3, NIPA1, TBP, LAMA2, DSP, TDP1, LDHA, SACS, COLQ, SOX10, PFKM, SPART, BSCL2, KCNE2, GAA, ABCC9, VRK1, ANO5, DCTN1, TGFB3, SGCE, L1CAM, COL6A3, ABCD1, ETFA, ALDH3A2, RYR1, MYOT, TPM3, FUS, TPM1, PNPLA2, FGD4, WNK1, VMA21, SMN1, ANKRD1, KIF21A, CHRND, MYH2, DSG2, MRE11, ZFYVE26, SGCD, CHRNG, ACTC1, ITPR1, LMNA, ITGA7, POMT2, PRPS1, SLC12A6, FIG4, AR, MYL3, ELP1, ATXN10, PIP5K1C, PPP2R2B, ATP2A1, UBA1, TTBK2, KCNJ2, HSPB1, KCNH2, MUSK, SOD1, NEFL, VCL, CACNA1S, COX15, ACADVL, CFL2, CLCN1, ABHD5, KCNC3, SYNE1, ISCU, EMD, SLC25A20, RRM2B, PLP1, SPG11, SLC25A4, VAPB, CHRNE, FKRP, DES, ATXN7, RYR2, CHAT, CHRNB1, ILK, CAV3, TRIM32, MFN2, GSN, FKTN, SCN4A, SPTLC1, LARGE1, MYLK2, CACNB2, HCN4, SPG7, MYPN, CNBP, SGCA, ARHGEF10, HSPG2, TTR, POMGNT1, NGF, TTPA, BIN1, CACNB4, CTDP1, CSRP3, ETFB, IGHMBP2, LAMP2, PNPLA6, VCP, ATXN1, ANK2, SELENON, PHOX2A, GAN, MATR3, DOK7, DMD, POLG2, SYNE2, NDRG1, JUP, DTNA, ALS2, REEP1, DYSF, SGCB, PLN, ACTA1, KCNE1, MYH7, COQ8A, AGL, ZFYVE27, LDB3, MTMR2, KIF1B, CASQ2, MTMR14, FLNA, TARDBP, POLG, SLC1A3, SBF2, SCN5A, ATXN3, KCNA5, KCNA1, ACVR1, ERBB3, TNNC1, HOXD10, SPG21, SPTBN2, SLC22A5, COL6A2, GJB1, PEX7, BAG3, CAVIN1, MPZ, OPA1, TMPO, WASHC5, RBM20, YARS1, GJA5, ATXN2, MSTN, GBE1, NTRK1, CACNA1C, PKP2, SIL1, PLEC, TNNT2, TCAP, TTN, APOA1, EGR2, PABPN1, TNNI3, ENO3, NEB, GLE1, KCNE3, SETX, DNM2, PRKCG, DSC2, CNTN1, ATM, MTM1, PRX, TNNT3, LIFR, LAMA4, MYH8, SH3TC2, ANG, SUCLA2, GPD1L, HSPB8, PHYH, TNNT1, TMEM43, TPM2, FGF14, PLEKHG5, MYBPC2, ETFDH, HSPD1, MTTP, FLNC, PMP22, RAPSN, COL6A1, TNNI2, SPAST, MYH6, GDAP1, ACADS, LITAF, TK2, TOR1A, CHRNA1, CAPN3, KIF5A, GYS1

Column: 401_2012_982_MOESM3_ESM.xls-SupTable_2-Unnamed_3
Caption: Supplementary material 3 (XLS 949 kb)
Genes (269): PRX, EMD, FKRP, PRKAG2, MPZ, CACNA1A, AR, MTMR14, ALDH3A2, TOR1A, MYH6, ZFYVE27, TGFB3, KCNE2, CSRP3, CAPN3, HCN4, MRE11, ACADVL, ARHGEF10, POMT1, ATXN10, FIG4, NEFL, RYR3, HSPB8, RAPSN, RRM2B, ABCD1, COQ8A, POLG2, DMPK, CHRNA1, TRIM32, MTTP, RYR2, SPTBN2, CFL2, COL6A3, PPP2R2B, PRKCG, FLNC, OPA1, SGCD, APTX, LIFR, L1CAM, CHRNG, PLEKHG4, TMPO, ACADS, PHYH, ATXN7, SIL1, ENO3, AGL, SPTLC1, ZFYVE26, VCL, VAPB, KCNQ1, KCNH6, ATL1, DNM2, ATXN3, REEP1, GBE1, MYL3, UBA1, ATM, ELP1, BIN1, ANG, DSP, MUSK, SMN1, SLC1A3, DYSF, SGCG, SBF2, PMP22, RYR1, LDHA, KCNJ2, NEB, FUS, CLCN1, PYGM, CACNA1C, ATXN2, PIP5K1C, FGF14, MYH2, CRYAB, SPG21, ANK2, SPG7, GSN, MTM1, NTRK1, COL6A1, YARS1, LARGE1, GLE1, TDP1, CHAT, PEX7, GNE, FHL1, SELENON, MSTN, ITPR1, RBM20, CHRND, PGAM2, DTNA, CTDP1, SUCLA2, GYS1, WASHC5, TNNI2, TTN, KCNE1, SLC25A4, ALS2, FKTN, PGK1, SYNE2, KIF21A, LDB3, POMT2, NGF, TNNI3, PHOX2A, COX15, ATXN1, VMA21, LAMP2, GDAP1, MATR3, VRK1, ACTA1, KIF1B, SPG11, TPM1, TNNT3, SGCB, MYH7, ILK, FLNA, PLN, MYOT, LAMA4, ETFDH, SLC22A5, MYBPC2, CNTN1, PFKM, ETFA, ANKRD1, PLEC, CAVIN1, SLC12A6, COL6A2, SPART, EGR2, PRPS1, KCNH2, SH3TC2, POMGNT1, NPPA, KIF5A, SPAST, VCP, CPT2, KCNE3, LMNA, PABPN1, PNPLA6, BSCL2, IGHMBP2, FGD4, TARDBP, DCTN1, SACS, CAV3, ABHD5, TNNT1, KCNA5, TBP, MYL2, TTR, ACVR1, SGCA, MYPN, ACTN2, BAG3, MTMR2, HOXD10, ATP2A1, MFN2, SGCE, TPM2, SYNE1, EYA4, TNNT2, JUP, MYLK2, DSC2, TMEM43, WNK1, HSPB1, HSPG2, DOK7, TCAP, GPD1L, PLP1, TPM3, GAN, LITAF, SMN2, FXN, PNPLA2, CACNB2, GJB1, POLG, NIPA1, CACNB4, RAB7A, CACNA1S, ANO5, GAA, DES, TK2, CASQ1, DSG2, ERBB3, LAMA2, MYH8, HSPD1, ACTC1, SETX, CNBP, TNNC1, CHRNE, ETFB, ITGA7, GJA5, SCN4A, CHRNB1, ABCC9, KCNC3, ARFGEF1, PLEKHG5, MYH3, PKP2, COLQ, NDRG1, TTBK2, SCN5A, SOD1, KCNA1, APOA1, SLC25A20, DMD, ISCU, CASQ2, TTPA, SOX10
